Gene lists read by software from the paper's tables and supplementary files (Rummagene). Names were converted to human gene symbols, whatever the organism studied; row order is not kept.

Genes (14): HDAC10 HDAC3 HDAC9 HDAC5 HDAC6 HDAC1 HDAC4 HDAC7 PTEN HDAC11 GAPDH SNAI2 SNAI1 HDAC2
Column: 12964_2025_2174_MOESM1_ESM.docx-0-Gene_Name

Paper: PMC11967073
